Paper: PMC8964368 (part 1 of 4)
Gene lists read by software from the paper's tables and supplementary files (Rummagene). Names were converted to human gene symbols, whatever the organism studied; row order is not kept.

Column: Data_Sheet_1.XLSX-Sheet_2-Supplemental_Table_2_A_total_of_22_gene_coexpression_modules_identified_with_WGCNA
Caption: for cochlear transcriptomes across 27 samples from the above three types of SNHL models (**Supplementary Table 1**)  Click here for additional data file
Genes (564): POLRMT, PPP1R35, NAA38, ADRA2C, G6PC3, CHMP5, UXT, XRCC2, PSMC2, VDAC2, NDUFAF2, FUS, TOMM7, TMEM230, BLOC1S1, AKR1A1, HELQ, MRPS10, PSMA6, DDX28, COX7A2, PSMD9, PTGR3, SRRD, B3GNT2, FUNDC1, TRIM13, SPAG7, BRI3, ZCCHC4, VPS28, TM2D3, FKBP2, NDUFS4, HOMEZ, COA3, GPR83, MT-ATP8, DPH5, PPIA, NNT, LIN37, SLC51A, PSMD6, BOLA2, USE1, RTF2, PLIN3, DNAJB6, CCDC73, C1D, PSAP, DNAJC3, TDRD3, BCAS2, POLR2D, HIGD2A, ZXDB, ENY2, CEP63, PSMA2, MRPS16, RPS29, COX7C, DCTN6, GAL3ST4, TSTD1, ABHD17A, HIBADH, TM4SF5, FTH1, ZDHHC12, RPP14, FAIM, TM9SF2, DAP3, SRP68, MRPL55, FIS1, SUCLG1, CRLS1, CLTA, TRAPPC5, NUDT3, ATP5MG, MIF4GD, METTL18, SURF1, DUSP22, RPL38, SPTSSA, ATP5MC3, CNBP, RENBP, SDCCAG8, SELENOS, SLIRP, NDUFA8, RPP30, ACOT13, POLR2L, AP1S2, SCAND1, YIPF5, ZBTB14, RBX1, GAR1, METTL25, CYCS, GTF2B, SMARCAL1, RARS2, SIL1, TMEM68, CZIB, PIN4, MRPL34, DERL1, TMEM87A, GTF2A2, YWHAB, ABCG1, DLD, NDUFA12, PDSS2, BCAP29, AARSD1, MRPS9, NOP10, THEM5, DNAJC17, S100A13, GFER, TMEM50A, YIPF4, GLRX3, RER1, GDAP2, CEP19, LYRM2, DCTN5, MSRB2, OARD1, IER3IP1, GNG5, ATP6V1C1, NDUFS6, MTHFS, PSMB6, FBXO33, ZCRB1, ATXN10, MRPS12, IMP3, NEURL2, CCNC, APH1A, MIF, CCDC152, LCMT1, SVIP, PSMB5, MRPL44, PUSL1, PCCA, TMEM150B, FASTKD5, MRPL46, TSLIG3A, CRCP, EID1, GAPDH, NUBPL, ATP6AP1, OXLD1, NRG4, COQ2, HNRNPH2, YAF2, NPB, ZNG1A, ZC3HC1, NTPCR, RAB33B, GGH, DMAC1, ZMAT5, CDK2AP1, BAG1, MRPL42, ALG5, ATP5F1D, MECR, HHATL, SAMM50, NDUFB4, SLC37A4, ICE1, ACTR6, TRAPPC1, FDXR, ADAP1, NDUFS7, HNRNPA0, MORF4L2, RALBP1, EEF1AKMT2, WDR53, LAMTOR4, FAM32A, TMEM86A, ATP5F1E, NENF, PRMT6, YPEL3, POGLUT2, MRPL2, SERF2, MRPS15, PCDHGC4, GADD45GIP1, PIGF, TRAPPC2, PARK7, PPP1R21, TSLIG3C, TMEM60, TMEM263, FAM89B, SMDT1, SWI5, UQCC5, VPS51, RTRAF, MRPS7, LEPROT, STX8, MRFAP1, CCNQ, RNASEK, FAM151B, GTF2A1, SNRNP27, ADPRH, UQCRQ, MRPL39, MAT2B, MRPL20, UGP2, ANAPC4, ZCCHC10, ADH5, SMIM11, TIMM13, SMIM8, MAP2K5, SH3BGRL, WDR11, SKIC8, CIRSR, CENPV, TRAPPC6B, FASTKD3, MRPL4, ANO10, IFT27, RAB14, DDX5, UQCR11, RNF7, G0S2, TMEM258, AQP2, COX17, BCAP31, SREK1IP1, CHCHD5, FAM204A, COX15, FBXL5, COX8A, SOSTDC1, SEPTIN5, PTGES3, HINT1, TIMMDC1, NDUFAF1, DHRS1, TZMP1, ARPC5L, R3HCC1L, COPS9, ATXN7L3B, ST13, BNIP1, ELP1, SLC41A3, H3-3B, PSMB7, PARL, NDUFB9, RPLP1, LCTL, NDUFB3, AASDHPPT, TBPL1, ZNHIT2, BAD, SLC33A1, NDUFB11, LTO1, ATP5PB, KLHL9, ATP6V1E1, PHPT1, NME1, MRPL41, ICA1, LEPROTL1, NEDD8, VTI1B, DAD1, SMIM14, VAMP7, PAICS, TMEM186, ATP6V1G1, GTF2H5, UBE2E3, ATP1B3, POLR2G, HCCS, ARFRP1, RPS25, TMEM9B, ECH1, PDCL, MRPL48, TMEM134, MTLN, SNF8, DPP4, MT-ND3, MRPS14, NDUFS8, RAB2A, SFR1, NDUFV3, DCTN3, GLMN, TRIR, HSPE1, ZBTB12, UQCRH, PPP3CA, SNAPC5, RHEB, HS3ST6, TMEM242, ITM2B, SMIM20, NDUFB7, ZNHIT1, CUTA, FAM217B, FAM219B, DNAJC15, BLOC1S4, NDUFA7, SHARPIN, IFT20, LETMD1, SUMO1, CMC1, MRPL16, H2AC8, BSND, CCDC61, PSENEN, PEX7, S100A4, CHCHD1, NDUFA13, PDAP1, NAA20, EFHD1, DDX55, COX6C, FAM133B, BET1, CHCHD2, TMEM160, POLR2K, TRIAP1, FANCF, POLR2I, MRPL51, CNEP1R1, TMEM267, SNRNP35, RPS23, RPS21, GMPS, CROT, RSPO2, ATF7, WDR25, SRP9, ATP5PO, RBM8A, NDUFC1, MRPS35, ID2, LAMTOR1, UBXN1, COX7B, NDUFA2, PECR, SYNJ2BP, PRELID1, TOMM34, RPL24, ZNF431, STARD3, GPC2, SSBP1, SLC5A11, KISS1R, MED7, UTP3, THOC3, CCDC124, MRPS31, FBXW2, EMC2, MTCH2, MRPS28, IFT38, MED30, EIF1B, LSM6, MINDY3, ATP6V0B, PFDN6, MRPL50, TXNDC17, GDI2, UBE2L3, CMC4, TRAPPC14, COX5B, RAB24, TSTD3P, KRTCAP2, COPS8, TSR3, MID1IP1, COA8, C4A, MRPL53, COX7A2L, TACO1, ATP5MC2, YPEL5, SPA17, TIMM10, CC2D1B, TEX261, OCM, FMC1, CCDC122, DENR, S100B, ARL1, VPS50, INO80C, GMPPA, SUMF1, RIDA, PDCD6, TMEM41A, SNRNP70, MTPAP, DPM3, VAMP8, NOX1, COQ7, IGFLR1, UBLCP1, COMMD1, JAGN1, MRPS18A, SEC11C, ATP5ME, RBM42, MRPL13, SAE1, PDCD5, SLC25A3, MED28, TMEM256, POLE4, CWC15, CCDC32, GPR27, COX6B1, RAMAC, UQCRB, CABP2, KGD4, LAMTOR5, BRI3BP, CHMP1B, APOC1, MRPL52, TRMT10C, TMEM192, DBI, POLR1D, ZMAT2, ATG101, PSMA4, VCP, COX5A, EBAG9, MED31, PTPRCAP, RPL35A, RPL36AL, POP7, CFDP1, LMO4, GABARAP, RDM1, AKIRIN2, NUDC, MRPL35, SOD1, TMEM50B, MRPL21, SLC44A3, FAM114A2, MCEE, UFC1, MDP1, HAUS3, AP4S1, VPS25, TAF7, OLA1, SNRPD2, SDHD, NPEPL1, RBM17, ANAPC13, VDAC3, DNAJC19, CCDC66, CRYGN, TRMT2B, NDUFV2, JTB, YTHDC1, ABHD17B

Column: Data_Sheet_1.XLSX-Sheet_2-Unnamed_1
Caption: for cochlear transcriptomes across 27 samples from the above three types of SNHL models (**Supplementary Table 1**)  Click here for additional data file
Genes (2150): KBTBD11, FXR1, TUFT1, NCOA6, LGALSL, SENP5, NOX4, TIMP3, TLCD2, OSBPL2, LRRC8A, CLSTN1, TRIB3, TADA2B, PCDHB7, ZXDC, MASP1, CCNL2, GPATCH2, SLC38A12, ARFGEF2, PIAS3, DICER1, ACADVL, ECEL1, PABPN1, LRIG3, ZBTB22, MT-CO2, NDRG2, POLR3E, CNRIP1, PROX1, ERGIC1, CMKLR1, KLC3, SREK1, AGO3, MYLIP, BBX, SEMA4F, RICTOR, RHBDF1, ZBTB43, NKAIN1, TRIM35, PNPLA8, ARHGAP12, LCA5L, DUS3L, CACNA1A, MAF1, TOGARAM2, SACK1H, MAP6D1, BACE1, MED24, FRMD8, OTUD3, SCMH1, GRID1, MRAP, GPATCH1, FGFR1, CCL25, KLHL21, OAZ2, BAG3, AMER1, GCSH, HDGFL2, ZDHHC17, SLC22A5, RHOT2, RNF39, POLM, CYP1B1, CNTN5, AARS1, NOS1, FBXO4, ZC3H7B, FOXQ1, ZMYM2, KCNA1, ATP11A, PAX2, SEC16A, HMGN3, QSOX1, PLEKHS1, SOCS2, ZCCHC24, EGR3, PIGV, APCDD1, ACACB, ARHGEF10L, ZRANB1, FRMPD4, SYMPK, RNF6, RNF168, TIRAP, SETD1A, CDH22, FBXO11, FAM149A, CHKA, UNC119B, RBM20, PGAP3, TOLLIP, RPRD2, TMEM248, ODAD1, PCF11, ST8SIA1, TPCN1, PDPR, TRIM44, ESRP1, RNF185, PLA1A, PLD2, KCNQ3, GAA, H1-0, ANGPTL7, MAP4, WDSUB1, PPP2R5B, AHNAK2, LIPE, NUDT16, PRICKLE2, CPPED1, STRIP1, ZSCAN12, MLLT6, BEGAIN, MTUS2, TANC1, PTBP2, CCDC149, CTXN3, ZFYVE9, MAN2A2, IGDCC3, DDI2, DUSP8, MEIS3, ATP6V0A1, PRODH, EFR3B, TRIM63, CNOT11, AMER3, TYRO3, JUP, JMJD4, PPP2R5D, EPB41L1, NECTIN1, AGT, AMOT, MIER2, GBF1, PALD1, RAPGEF2, SLC25A34, TMEM203, TRIM39, PXDC1, PROSER1, RXYLT1, ARHGEF7, NF2, PAF1, VASH1, RAB20, SLC38A7, STK35, FGF23, SEMA3G, CARD19, CUEDC1, NHS, TJAP1, IP6K2, CCDC9B, MREG, CHKB, BTBD8, BARHL1, LZTS2, TBC1D22B, MARK1, CALCA, ACVR2B, FOXJ3, B4GALNT4, POLDIP3, TMEM178B, SYCP3, CLBA1, WNT4, CYC1, PPP1R13B, DCXR, INHBB, DAGLA, SLC39A13, ARPIN, WIPF2, LRCH2, MARK4, ITGB8, SESTD1, HTRA4, CDK15, SCAF4, PLPPR4, POFUT2, LEMD2, ABCC10, MINK1, TAF9B, IGF1R, CCNYL1, CIRBP, MICAL2, CARMIL3, TMEM8B, MIEF1, MTMR4, DHX32, DNAJB9, NT5C2, HDAC6, CSNK1G3, DACT2, FAM222A, PLPBP, ARHGEF37, RAB11FIP2, JADE1, RNPC3, GGPS1, DMWD, SIPA1L1, GFOD1, TSHZ3, CDC42EP1, GABARAPL1, ARHGEF3, SLC17A5, ADIPOR2, ANKRD39, CDC42BPB, MOGAT1, TBX3, PLEKHG1, SCAF1, NT5E, ENC1, SYNE4, CLIP1, TNPO2, PLBD2, ACP7, USP54, PHLDA3, SKI, PLCH1, AMBRA1, MNMIP1, EFCAB7, MAP10, SLC6A8, OTUD7B, LINGO3, YPEL2, FAM171B, MYBL1, CD80, DUSP16, BMI1, ACOX1, ARHGEF11, ATXN7L3, CNTFR, MSI2, FYTTD1, WWP1, TMEM100, WDR70, PDXK, HECW1, CXCL17, REPS1, OSCP1, ELFN2, ECI2, EYA4, KDM4A, VASH2, TCIM, CASZ1, SCPEP1, SLC25A20, CFL2, APC, GNL2, CRY1, AKAIN1, CHRNA9, RNF14, TULP4, ARL6IP5, MAPKBP1, ARHGEF12, PLAA, MAP3K9, BCL2L11, PCDHGC3, ARHGAP32, DPF2, DLL4, NPTX1, GPR157, MSRB3, CASTOR2, MARCHF11, STX3, PAFAH1B2, TPPP3, FSTL3, FZD7, IRS2, LMBRD2, TSPAN1, ZDHHC24, KLHL42, EDN1, SLC20A2, CLTB, ROBO4, DNAJB5, CREB3, CHUK, PHF13, DNMBP, FLT1, SLC44A4, SPRYD7, EML5, MYT1, HSPB8, TGFBR3, DHDDS, ALKBH3, SIRAL2, MED25, XRCC3, CAMK2N1, CFAP300, SLC2A1, JADE2, KAT2B, FAM107A, VPS45, PTAR1, CRYAB, CSNK1D, PLEKHG6, RBFOX1, TMEM62, RTKN, DBNDD2, NTN4, SPART, RALGDS, CYTH2, SACS, MDH1, HIPK3, NUB1, IFITM2, ELN, JCAD, TTC39B, CMTM4, NDOR1, HIF3A, ABI2, PARP16, GPAT4, SASH1, KHNYN, KDF1, SIDT2, VEZT, FAM20C, SLC31A1, ESRP2, ATN1, CUL1, FAABTP, GIGYF1, LRFN4, SPEF1, MICALL1, SPP1, LMBRD1, TCAF2, TIMP2, PRRG2, ID1, EPOP, ADCY2, ALKBH5, ZKSCAN2, LENG8, SULF2, THYN1, LDHD, PRRC2B, S100PBP, LRRC58, SAMD4B, PPP1R27, EFNA4, BICD1, TCFL5, SIX4, WDR59, MTMR10, PLIN4, NHSL1, BCL9, ATG14, GRHL1, RAB11FIP1, SESN3, DENND2A, MMP28, UACA, TOB1, CCM2L, PRAMEF8, ITPR3, ARFGEF3, PLCD3, SMARCD1, ERCC4, CHSY3, FLRT3, PHACTR2, AFDN, CGN, IRX3, RUNDC3A, PACSIN3, CPLANE1, CREBRF, PNRC1, NPR1, WBP1L, DDX19B, CADM3, TMEM245, MAP3K21, FBXO28, MT-ND5, KIF1B, SEMA3F, GNE, INHA, CCDC174, ART5, FBXL18, ARHGEF19, SPHKAP, TBCE, UBE3B, RNF214, ODF2L, PPP1R3F, MACROH2A2, TIPE1, PPM1A, PLPPR2, STX17, ERCC5, RTF1, ITM2C, TCP11L1, SPRY1, CHADL, SETD7, CLCN6, LURAP1, TRIM15, SLC19A2, SLC4A8, CTH, TAMALIN, EPC2, TSR2, ZMAT3, LRRN4CL, SUSD6, ANKRD40, KLF15, PPP2R3A, PPM1H, PIP5KL1, KIFC3, CNN3, RAB40C, VGF, TACC1, PCDHGA4, CSRNP3, MCC, VSIG2, IL17RD, HUNK, SEL1L, EFCAB12, RTCA, MAP3K13, NCOR2, TTC9, EPHB3, URGCP, MGAT4A, CORO6, MGRN1, SYNGAP1, CNOT12, PRSS36, APBB3, DIP2C, MGAT4B, CYB5D1, GARNL3, WNT10B, IVD, TEAD3, ZBTB10, RCOR3, PALMD, BCL6, TMEM184A, CAMK4, PLPP1, TNFSF11, DNAL1, CEP170B, INPP1, BICDL1, PLEKHA6, CDK20, ARHGEF15, BCL2L1, APOD, NRCAM, TGFBR2, KCNB1, CNDP1, ZCCHC12, PRRG3, PHACTR3, PPFIBP1, ACY1, INPP5K, ATP13A3, MEIS2, TNIK, PAWR, DIP2A, ZFP37, SEC31A, CYYR1, PCDHGA11, NAV2, LAMA5, UBR5, SCUBE3, STRN3, UNC5D, ZBTB7A, UFL1, DYNLRB1, CCDC141, WDR20, RNF169, SYN2, ZFP91, MTURN, PSMD1, AIFM2, CTNND1, SAC3D1, TGFA, INSR, ZFP64, EHD3, KCNJ13, WARS1, MPDU1, TCF4, LARGE2, THPO, MAPK12, NFAT5, LZTFL1, MANSC4, ECM1, LGALS8, SGCB, PHC1, CTTN, CHD9, RASAL2, FZD1, ATMIN, CLASP1, PRRC1, PCDHGB1, EHMT1, APOLD1, GSTA3, ECE1, DSCAM, FBXW9, NRIP3, PLK2, AGER, DAB2, GPKOW, SLC25A28, MGLL, RNF217, MAD2L2, PCDHGA7, POLK, SEPTIN3, VPS11, FGFR3, SKOR1, MAP4K4, NRARP, NUP62CL, KIF3B, PBX3, RAB5A, EPDR1, CLDN14, ADPRS, TGFB2, PLEKHA7, VSIG10, PTPN9, SHE, ETFBKMT, CLIP2, EPHA4, EPN3, TTI2, ANKRD16, CACNB2, STON1, FBXO38, MMP24, GORAB, RDH10, TERF2, KIF1C, RAB25, EPHA5, MXD4, OVGP1, COG3, DVL1, BEND7, TRPC4AP, ZEB1, APP, SRARP, IQSEC1, KPNA6, PROCR, CDC42BPA, DRP2, TWIST2, CHMP7, PTPRN, HERC3, CELF3, CTSL, PFDN2, OCRL, PRKAR2A, UBE2QL1, CPSF4L, FITM2, RBM33, HID1, PRSS41, TAOK1, EEIG1, QSER1, MTFMT, ADAM23, SLC25A42, CFAP74, ARHGAP29, VEZF1, FEZ2, FAM199X, RCAN3, MACF1, SPRY4, GSTZ1, ATP2B2, NOL4L, STOX1, SOX10, VGLL3, MPZL2, ARHGEF16, PRRT2, MLXIPL, SLC23A2, CDIP1, CPE, RGS7, GOLGA7B, SH2D6, MPHOSPH6, GRB7, RAB15, RUSC2, NFE2L3, CEP104, VANGL2, SLC25A29, RIMBP2, TECPR2, GAB1, PLCXD3, SYN1, PHF21B, MFAP3L, MAU2, TTC39C, ARHGAP35, ABHD13, WLS, CBX2, CTBP2, DOP1A, RAF1, CNNM4, LIN52, SRRM4, GADD45G, PIP5K1C, BAHCC1, PLEKHB1, PLEKHM3, WDR45, UBXN7, TMEM72, TPBG, ITGB4, TMEM179, TSC22D3, PSMC6, TMEM98, BRINP3, TWF1, EHHADH, SBK1, SLC10A6, CS, JAKMIP1, HGSNAT, ACVR2A, SOX7, KTN1, ZC3H6, PHKA1, PAN2, DLG5, TMEM87B, SPSB3, FRS2, IRGQ, SFXN3, KRTDAP, SECISBP2L, SIK3, RCAN1, AP2M1, DGLUCY, UCHL1, GALC, TBC1D9B, PLD1, CHD4, ZIK1, RHOQ, ADGRA2, AJUBA, OTOGL, DCDC2, RORA, GALR2, ICMT, MRAS, GATAD2B, RBM18, RAB33A, YTHDF1, TRIM16, INTS13, CLVS2, SBSN, RNF122, SCN2A, FIGN, TCAF1, NPTXR, GTF3C2, CPT1A, GRIK5, EMC1, SPTAN1, MAPRE2, RPUSD1, DIP2B, RIPK4, SULT1E1, LMCD1, THSD7A, AP1M2, ACOT1, CDK3, ASPG, LCLAT1, TOB2, NDST3, SLC7A8, EVI5L, TMEM184B, CNNM3, OVOL2, TMEM63C, OSBPL10, NFASC, DCUN1D3, PTMS, TRIM3, MPDZ, EPM2AIP1, CEBPB, TULP3, AUTS2, ANKRD13B, JAKMIP2, KAZN, FRRS1L, ADGRG2, KDM1A, TMF1, FUT9, STC1, OTOA, NFATC4, ZBTB20, TSSK6, CCDC136, PITHD1, PDE4D, PTPN14, CCDC192, SNX33, CHRNA7, ARVCF, SPTBN1, GZF1, KSR2, CDKL4, NBEAL1, NOVA2, GJA4, ATP6V1A, PIK3C2A, PCDHGB2, CDA, ZBTB16, ABCA5, TRIM66, DZIP1L, PCDHGA8, SLC35E2B, FAM222B, FABP3, SEL1L3, LIPH, GOLGB1, MAPK8, BTBD9, EPAS1, CLK2, ADGRL4, SEMA4C, ETV4, NFKBIB, SLC25A27, ADPRM, EVA1C, ABHD14B, NTMT1, PELI2, PLCH2, ATOH8, TTBK2, CNKSR2, NRXN1, ALDH1L1, DPP8, VEGFD, LRRC20, USP19, DRC9, SPG21, RAB12, GPRIN1, ARHGEF38, PPP6R2, NDST1, GLUL, PKD2, CEP95, DEPTOR, SPATS2, AFAP1L2, DNAJC5, RGS6, EMD, SLC9A1, PIK3CA, SLC45A1, GRHL2, TNKS, CLDN12, TMEM18, HECTD3, PCLO, ARMCX5, FBXL3, ADAMTSL4, PPTC7, GLIS2, BAIAP2, ZBTB44, PCDHGA2, SGIP1, LYSMD4, SETMAR, SLC30A4, MKS1, EPHA10, LBHD1, ERICH1, MTOR, TNNT2, SLCO3A1, ZMYM5, SLC9A7, AGRN, GPRC5C, PALM, MANBA, PAX1, GREB1L, CDON, UBAP1L, MEF2A, NKD2, GPR143, DYNC1I2, ABCF3, KCTD10, FERMT1, CSNK1E, CNIH2, GLYR1, CFAP44, RASGRP1, TRPV4, CNTN2, DDIT4, POLR2A, THSD1, BMP7, UPK1B, NAT8, SPINDOC, GNL3L, OTUB1, GGN, PSMD12, GUCY1A2, CRYBB3, LATS2, TCTN3, TPRN, GPATCH8, SLC25A30, PPP1R2, EPN2, BCL9L, PCDHB15, VIT, RYR2, GSN, DCP1B, DUSP6, PCGF2, TYRP1, ABCA6, RHOD, TRUB1, CYB5B, CYP26A1, SPAG9, GPR153, NPHP3, EXTL3, UNC50, PIPOX, STK38L, WFIKKN2, STRBP, ZSWIM7, DCT, TMEM43, KRABD3, AGTRAP, HMG20A, GPR4, TUBGCP2, SEC22A, COL4A3, MARCHF9, ARL5B, ADCY9, CDO1, BMF, COASY, APBA3, AP4M1, TBX6, RO60, IL17RC, OSBPL11, ITIH2, SLC25A16, FZD6, LARP6, SMYD4, ZKSCAN5, HBS1L, SNTB2, HSF2, ACOT6, SLC39A3, WNK3, MTMR2, KLF9, ACKR3, CNTN1, MBD6, FARP1, KIF1A, SLC36A4, CDH3, ZBTB37, DPEP2, IGFBP3, WWC2, TMEM127, LRP12, CTXN1, UCP3, FKBP5, FOXO1, PIP4K2C, INPPL1, CLASRP, SCARA5, MAP7D1, ZNF318, PGM3, PIH1D2, NHLRC2, EPS8L2, SHC1, UFD1, HEMK2, PGM2L1, PDZRN3, BNIPL, DOK5, RET, TOX2, FOXO3, PEDS1, RAB18, BLZF1, GNMT, PEX5, ZFHX2, LAMA1, SLC39A14, TIGD2, BBC3, CPEB1, DLG2, AEN, TSC1, ANGEL1, SLC35E4, OGFOD1, KAT6B, MXRA7, CENPB, SOCS7, HSPB1, FBXO17, REST, PLEKHM2, PLXNA4, CASKIN2, DRAM2, FAM110D, RNF181, NCKAP1, KANSL1, AKAP12, CAMSAP2, CDC42BPG, KCNH5, CLTC, MBD1, PLXNB2, ULK1, MT-CO1, RASD2, MAP7, ISM1, SLC4A4, BOC, RBPMS, AEBP1, BORCS6, FSD1L, POP4, CYB561D1, ATP8A2, MYCL, SIRT6, SQSTM1, SORBS1, COG7, UBE2D1, NUDT22, ANG, XKR4, PCDHGB5, FAM171A2, MTCL3, MFSD11, RAB34, MZF1, SIK1, BROX, ACSS3, SV2C, AHDC1, ESYT2, OGA, RHOJ, FLVCR1, FAM53C, KIF27, USP29, CYB561, EPB41L5, KCNJ15, PRCC, DYNC1H1, TTC3, SFRP1, PRDM5, FOXG1, PCDHGA6, USP47, MSI1, GPR19, SIAH1, ETV3, CLOCK, KCTD13, SRRM2, RIC3, MYO5C, LLGL2, REPIN1, ARHGAP39, SEMA3C, CCDC186, ARHGAP21, MFSD6L, DYSF, ADAM9, NMT2, ELMO3, CRB2, SEC14L1, CDR2L, NKX6-2, TMEM183A, ADHFE1, NIBAN2, INKA2, LRRC27, PHC3, PIAS2, GSK3A, NCAM2, NOS3, STK25, ERBB2, HOMER1, ZC3H12C, ARRDC3, POLR3G, MAGEF1, RASEF, FRZB, SAMD10, ARHGAP5, ZFYVE1, SLC35D1, WNK1, KANSL3, XPNPEP1, PHC2, GPRC5B, TMOD2, AAK1, CTNNBIP1, RERE, NF1, CDKN1A, CLDN2, RMND5A, HIP1, ACTR1B, BAG6, MLYCD, CCAR2, DTX3, MDM2, CALCOCO1, UBN2, WBP4, NOL6, DTNB, FREM2, ZBTB38, SSU72, BLCAP, SLC7A6, TSHZ1, SPSB1, ECHDC2, CASC3, PITPNM2, SFT2D3, LANCL3, PCBP3, USP16, EPPK1, ENDOU, LY6H, GNB1, ZBTB48, LIMA1, CHL1, MB21D2, OTX1, VMO1, MBD5, TACC2, SOCS5, CERT1, RNF170, SOS2, B3GALT1, GOT2, PTPN21, IK, MAGI3, MPG, NSUN7, ATG9A, CD38, TNFAIP1, PNISR, POGK, FMN1, LZTR1, PTGFRN, PTCH1, CREB5, SLC1A4, IGLON5, KLHL34, METTL27, TICAM1, REEP2, CLCA2, LIN7A, MFSD6, PMEL, NT5DC3, GPR161, COL4A4, MUSK, NCK2, LRP1, SLC4A3, PAPPA, LAMB1, LRRC30, IL20RB, IL17RB, SRGAP3, MCAM, ETFDH, CBLC, TTYH2, ATP2B3, POU3F4, USP22, PRG4, DCAF10, PRR36, P2RY2, COPG1, STIM1, TMEM120A, CARMIL1, ESPN, SAMD8, GDPD5, BIRC2, UBTD1, PLCE1, CCNG1, PCDHGB4, TNS1, SLC25A47, GPR176, E2F5, LRIG2, RBSN, ART3, CAMSAP3, SLC1A3, TXNIP, RBMX, WBP2, TRIM41, TMEM139, FRMD6, LMO1, PLAG1, DIPK2B, LAMB2, CDK16, SYNPO, RPAIN, SPACA6, ANAPC16, ADAM22, PHYHD1, FGF1, KLHDC10, DCTN4, PLEKHA1, KCTD15, RHOB, FOXO6, TMEM150A, CCN2, HEYL, AMZ2, CHMP4C, SEC14L5, FBXL20, LBP, C1QL3, RNF41, SPR, ADAMTS4, ARHGEF5, PCDHGA9, JMY, PPP1R12B, MPV17L2, GPR107, MAP3K20, BCL2L14, RIPOR1, GPD1, TBX2, DLL1, TEX26, MECP2, CD14, AKAP1, MIA3, CP, HIVEP3, NIPA1, BMPR2, UBOX5, TNS2, SGTB, SH3RF1, PPARGC1A, TMPRSS2, KCTD1, ALG1, YAP1, BMP1, CDC14A, KLHL11, GLI2, CBX7, KLF11, FZD3, GALNT15, VPS37A, IGFBP7, STMN4, ZFHX4, FOXK2, PCGF3, CYP26B1, FGFBP1, FBLIM1, TWSG1, GIT1, MAP1LC3A, ERLEC1, SESN1, KRT23, GPAM, FIBIN, FBXW8, P2RX2, RCBTB1, KDM3A, PPP3CC, GLG1, AGFG2, PRKCI, IRF2BPL, GPR63, EI24, TECTA, AXIN2, SOX1, UCK1, L2HGDH, MGP, FZD4, RARB, ACER2, PIM3, ZSWIM5, RNF25, RBP4, LONRF1, DBT, ELK1, NYAP1, HAS3, MYO15B, EFNB2, UNK, SPINT2, VNN1, EDC4, CCDC142, LPAR1, ZMYM4, PLCB4, CDC14B, DLK2, PCNX1, UNC79, PLA2G3, ADAMTS15, NBR1, OAT, SMAD4, SCRG1, FBXO32, SIMC1, PRXL2C, MATN2, MBOAT1, ASAH2, AVPI1, SLC12A4, POLR2M, AZIN2, EPHA1, CSNK1G1, CLMN, CX3CL1, USP42, PCDHB10, KIF19, NCAM1, ARHGEF2, CBS, PTTG1IP, IQSEC2, LMX1A, NISCH, IFFO2, LGALS4, TIGD5, DHX35, BDNF, HS6ST3, IARS2, NRBP2, GSK3B, AVL9, PSMD11, FBXW5, ACCS, BEST3, PRSS33, CTNS, COLGALT2, UVSSA, MAP3K6, FAM229A, ILDR1, HOMER3, FN1, CASTOR1, GDI1, ZNF483, DLX2, KREMEN1, TRIM36, DYNC1LI1, BEST1, ANAPC2, PCDHGA10, MBNL2, SCARB2, TBC1D24, TXLNG, ADCY6, DCBLD2, ATP9A, NEDD4, INCA1, PHLDB1, ZMIZ1, PIGS, GREB1, PHF2, ATRIP, SPRED3, SACK1F, SPTBN2, TMEM102, FOXJ2, RBAK, FOXP1, WDFY3, PHACTR1, PTPN3, NPLOC4, FSTL1, COG2, TNR, ANGPTL4, MMP14, CAPN15, POR, KMT2B, HSPA12B, CRTC2, KANK3, WIZ, MAPK8IP3, HMBOX1, CDK19, FURIN, MAMLD1, FHIP2B, YIPF6, PAK3, MGAT5B, UAP1, CATSPERZ, ASCC2, GPAT3, H4C12, MYRF, TNRC6A, SPRYD3, MICAL3, ERC2, CELF5, RIN2, TSTD2, ACOT2, PSMD3, SERAC1, MON2, ARHGEF17, EYA1, TTYH1, PLXNB1, HES7, KLHL15, LDB1, RAB3GAP1, BAP1, DCAF5, STEAP2, LRRC18, TRIP10, TMEM54, FAM20A, KCNE4, LYVE1, REXO4, ADM, ASTE1, RASGEF1A, GNA14, LIMS2, ABL1, OTOF, CLDN8, DSC2, SLC52A3, DISP2, ARL5A, EHBP1, MPRIP, ZFP36L1, TNNI1, PITPNB, MYT1L, PDRG1, KMT2D, RBM24, ADARB1, ASIC3, FBXW10, TSPAN9, MADD, TRAK1, PRDM2, ZFP28, GPLD1, TEX264, CIMAP1D, SMAD1, TIMP4, ATP8B2, ETV5, MSANTD2, IGSF9, HIC2, BRD1, SPRED2, ZBTB7B, TTBK1, ARL8A, HOOK2, TMC4, QPCTL, HIPK4, EDA2R, COCH, NES, CHD2, JMJD6, CIC, OSBPL9, TANC2, CTTNBP2, PTPRU, ADGRL1, DDX24, UNC13A, LAS1L, POU6F1, DYNC2I1, FKBP10, RORC, ARL2BP, TMOD1, SHROOM2, CTDSP2, TECPR1, TBC1D9, RIC1, ADORA1, NIPAL3, H2AJ, GABRB3, ZFYVE21, MAP2K7, STXBP5L, RYR3, PCDHGB6, BASP1, ZSCAN21, SLC41A2, OPA1, GOLGA1, GJC1, KCTD9, TMCO4, DAB2IP, PDE7B, AKAP11, TLR4, WDR91, MID2, TMEM63A, NFIA, TRAFD1, NEMF, ITGAV, SCN1B, SCIN, ABHD4, STARD13, CBFA2T2, CDH5, SLC3A2, TMEM82, TNFRSF10B, SCAP, FBXL4, ABCA3, SETD6, ATG13, NECTIN4, SLCO4A1, ZSCAN25, HSPA9, DVL3, SCAI, STK11IP, ZNF219, TMEM45A, ARF3, ZHX3, ZBTB39, HYAL3, TRIO, SHC2, SSH3, MPZL1, TJP3, CABYR, MERTK, NR1H2, CDC50B, CCSER2, SHANK1, SYNDIG1, SBDS, DCLK2, MYSM1, DLG4, KAT8, STRN4, RNASE4, TMEM278, GLA, VANGL1, FKTN, SORBS3, R3HCC1, CPEB3, CNDP2, TTLL10, ZKSCAN1, FILIP1, URI1, FOLR1, RNF149, DCAF8, PCYT1B, MOAP1, ATP2A2, PLEKHA8, KIF3C, TEAD1, GALNT16, SHH, RASSF9, NUMBL, ACTR1A, NSUN5, RASIP1, SMARCC2, LOXL3, SEC24A, SOS1, AP2A1, RHBDD2, KCP, CLIP3, PPM1B, FAM219A, CREB3L2, MRTFB, HILPDA, HMGN5, HRCT1, RASD1, IP6K1, PEX3, ZC3H10, CD2AP, LMBR1L, OPA3, SESN2, PTPRF, SCNN1B, ARHGAP31, IKBKG, UBXN4, ODF2, MMS19, NOTCH4, ZSWIM6, C2CD2L, AGPAT3, SIAH3, SYDE2, BTBD2, AMOTL2, CRY2, GPR158, CAMSAP1, ATXN7L2, GTF3C1, POMT2, STARD5, PER1, FOXF2, STAR, ICOSLG, SLC45A3, VPS33A, SYDE1, ATXN1L, TMED8, ZFAND5, ST8SIA2, TUBB2A, PI4K2A, PEG3, MARK3, KHDC4, DENND5B, NUPR1, TOX3, UBE4A, SLC30A2, KCNQ2, SCO2, PTCD1, DISP3, ALG10B, ARID4B, OTX2, HES1, TMEM132E, PLXNA3, TCF7L1, PLSCR2, MEX3C, GSTM2, STOX2, MMP2, SLC25A22, SLC66A1, SYT14, ATP1A2, DCAF6, NEK9, ESS2, BFAR, HECA, TEKT2, MMP15, HOGA1, CD34, ARG2, RWDD3, NCOA1, MAST3, PNPLA2, CRYBG3, SYNJ1, REM2, MTSS1, UNC80, OTUD7A, CDC42EP4, PSMD2, SLC27A1, SFRP5, TGFBRAP1, ZBED3, AGAP3, SCYL1, FXR2, PHLDB2, NRBP1, KDM8, TXLNA, PTK2, OGDH, GNAO1, PDE4C, EML2, NOL3, MAPK11, TSC22D4, ADCY1, MAML2, PFKFB2, PMM1, HYAL2, PRR14, ASAP2, PGR, PLEKHH1, HRK, AAR2, POU2F3, SEC23A, ITIH5, CCDC25, FNBP1, SPATA6, GLE1, OSBP, UBXN6, SYT4, KCTD6, ZFP69, KATNAL1, GRAMD1B, MTFR1L, ARL4D, SLC6A17, HDAC4, SLC7A14, MRS2, ABL2, MTCL1, SPIN4, FAM76A, MCOLN1, ZNF112, PPP2R5E, PPARA, MTHFR, TMED7, MAP2, B3GNT4, GNA11, STAM, ZWINT, NOM1, BAX, SMAD7, VSTM5, FAN1, GOLGA2, S1PR1, UPP2, PLCD1, MSLN, ROBO1, DNAJB12, DGCR2, FUT2, ZBTB41, FAXC, GFRA1, RALGAPB, GPX2, NARS1, GNPTG, IGSF9B, ERBB3, SNAI1, MIDN, FBXW11, TUBA1A, TRIM24, ILDR2, DLX1, EIF2AK4, RBBP6, SRPRA, FTO, MAP1A, DLC1, TJP1, PCDHGB7, SHOX2, ALDH3A2, ALDH1A1, PIK3IP1, SRPRB, ANKRD13C, PPP2R1A, GAN, EOGT, PLXNA1, GLDN, AFF4, PRR16, P4HA3, NOP14, STAMBP, TCHH, SHISAL1, GLI3, ERMARD, XPA, DAG1, FMO2, ROCK2, SCNN1A, GABRE, ARHGEF10, JUND, FGF2, RBM47, NAPEPLD, DNAJC16, RNF220, LATS1, SP5, MAPK9, CARF, AKT3, PCDHGA3, CCN3, URM1, PAX3, ARL13B, TSPYL2, SOWAHB, SHISA7, USP30, DISP1, EZH1, PRDM16, ZBTB24, GALNT17, SLC7A2, CFAP54, CAMTA2, TMEM115, SH2B1, FAM110C, GTF2IRD1, DMRTA1, RAB22A, PM20D2, KLHL24, ACVR1B, ZNF319, RTL5, MED22, SFXN2, CDS2, AP4B1, PAPLN, ADAMTS1, FASN, RNF146, FKBP1A, MED12, HS3ST5, USP53, BTBD19, RBFOX2, BTG3, FASTK, RBL2, GAP43, HEG1, SLC9A3, CDC37L1, INPP5J, TAF3, LUZP1, PCID2, SLC12A7, IPO13, CRMP1, TBC1D10A, HCN1, FLII
